Source: Rummagene, which extracts columns of genes from supplementary tables. Genes are given as human symbols even where the study used another organism, and not in the table's order.

Genes (10): F5 F9 ATP5PF F12 F8 F7 F10 F2 F11 F3
Column: 41431_2025_Article_1891.nxml-Table_1-Unnamed_0; 41431_2025_1891_MOESM6_ESM.xlsx-STable4_NEB_TRI_CNVs-Family_details

Genes (13): TNNT1 LMOD3 KLHL41 ACTA1 TPM2 NEB TPM3 MYPN KLHL40 TNNT3 MYO18B CFL2 KBTBD13
Column: 41431_2025_1891_MOESM5_ESM.xlsx-STable3_SVs_in_NM-causing_gene-GeneName

Paper: PMC12402328
